Paper: PMC12365544
Gene lists read by software from the paper's tables and supplementary files (Rummagene). Names were converted to human gene symbols, whatever the organism studied; row order is not kept.

Column: CAC2-45-1038-s001.xlsx-TableS9-Unnamed_1
Genes (357): AAAS, ABCF2, ACADVL, ACO2, ACTB, ACTC1, ACTR2, ADAR, AFG3L2, AHCTF1, AHNAK, AKAP17A, ANP32E, ANXA2, ANXA5, AOX1, ARFGEF1, ARPC2, ATAD2, ATAD3A, ATP5F1A, ATP5F1B, BAZ1B, BMS1, BOP1, BYSL, CACYBP, CAD, CANX, CAPZA2, CCDC146, CCDC86, CCT2, CCT4, CDH24, CEBPZ, CENPC, CENPV, CKAP4, CKB, CLIC1, COPA, COPG1, CORO1C, CPS1, CS, CSRP1, CTBP1, CTTN, DBN1, DDB1, DDX17, DDX18, DDX24, DDX39A, DDX3X, DDX3Y, DDX5, DDX50, DDX51, DDX52, DDX54, DFFA, DHX9, DKC1, DSG2, DSP, DYNC1H1, EBNA1BP2, EEF1G, EEF2, EFHD2, EFTUD2, EIF2S3B, EIF3K, EIF4A1, EIF4A3, EMD, EPPK1, EPRS1, ESRP1, ESYT1, ETFA, EXOSC10, FARSA, FAU, FBL, FHIP1A, FLNA, FLNB, FSCN1, FUBP3, G3BP2, GAPDH, GAR1, GLYR1, GNAI2, GNL3, GPATCH4, GTF3C5, H1-2, H2AC14, H2AC6, H2AC7, H2AX, H2AZ2, H2BC12, H2BC13, H2BC14, H2BC17, H2BC26, H2BC4, H2BC5, H2BC9, H2BK1, H3-7, H3C1, HADHA, HADHB, HDLBP, HLTF, HNRNPDL, HNRNPF, HNRNPH3, HNRNPK, HNRNPR, HNRNPU, HP1BP3, HSD17B4, HSDL2, HSP90AA1, HSP90AB1, HSP90B1, HSPA1B, HSPA8, HSPA9, HSPB1, HSPD1, IDH2, IGDCC4, IGF2BP3, ILF2, IMMT, IMP4, ITPR3, ITPRID2, JUP, KDM2A, KIF22, KMT5C, KPNA2, KRR1, KRT18, L2HGDH, LAS1L, LDHA, LGALS3BP, LMNB1, LMO7, LONP1, LRPPRC, LUZP1, LYAR, MACROH2A1, MAK16, MAP4, MARS1, MATR3, MCM3, MCM7, MMP28, MMS19, MRTO4, MTIF2, MYBBP1A, MYH10, MYH9, MYL6, MYO1C, MYO1E, NACA, NAT10, NES, NHP2, NIFK, NOL10, NOL11, NOL6, NOL8, NOLC1, NONO, NOP16, NOP2, NOP53, NOP58, NOP9, NPM1, NPM3, NQO1, NUP107, NUP153, NUP160, NUP214, NUP35, NUP43, NUP58, NUP62, NUP88, NVL, P4HA1, PABPC4, PARP1, PC, PCBP1, PCK1, PDCD11, PDIA3, PGAM5, PGK1, PHGDH, PHLPP2, PKM, PKP3, PLEC, PMPCB, PNN, PNPLA6, POLDIP3, POLR1G, POMZP3, PPAN, PPL, PPP1CA, PPP1CB, PPP1CC, PPP1R18, PPP1R9B, PRIM2, PRKDC, PRP4K, PRPF19, PRPF6, PSIP1, PSMC2, PUM3, QARS1, QNG1, RAB10, RACGAP1, RAE1, RAN, RAP1B, RBM14, RBM15, RBM17, RBM39, RBMX, RCL1, RFC1, RNPC3, RPL10, RPL10A, RPL11, RPL13A, RPL14, RPL15, RPL17, RPL18, RPL18A, RPL19, RPL21, RPL23, RPL24, RPL27A, RPL30, RPL4, RPL5, RPL7, RPL7A, RPL7L1, RPL9, RPLP0, RPS11, RPS18, RPS23, RPS29, RPS3, RPS3A, RPS4X, RPS5, RPS6, RPS6KA1, RPS8, RPS9, RRP1, RRP1B, RSL24D1, RUVBL2, SAFB, SAFB2, SCAF11, SERBP1, SERPINH1, SF3A1, SF3A3, SF3B2, SHMT2, SIRT2, SLC25A6, SMC1A, SMCHD1, SMU1, SNRNP200, SNU13, SNW1, SPOUT1, SQOR, SRP68, SRRM2, SRSF10, STAG2, STOM, SURF6, SVIL, TARDBP, TBL3, TMEM43, TMOD3, TNPO1, TPM3, TPR, TPX2, TRA2B, TRAP1, TRIM28, TUBA1B, TUBA4A, TUBB, TUBB4A, TUBB4B, TUFM, UBA1, UBTF, UGDH, UHRF1, USP5, UTP14A, UTP20, VDAC2, VIM, WARS1, WDR3, WDR36, WDR46, XRCC6, ZC3H14, ZNF326
